Source: Rummagene, which extracts columns of genes from supplementary tables. Genes are given as human symbols even where the study used another organism, and not in the table's order.

Genes (7): ITGA5, CCN2, TNF, IL4, VTN, COL1A1, VEGFA
Column: 41598_2022_17774_MOESM1_ESM.xlsx-Raw_CT-Unnamed_0; 41598_2022_Article_17774.nxml--Unnamed_0
Caption: Supplementary Information

Genes (7): VEGFA, CCN2, COL1A1, ANGPT1, VTN, TNF, IL4
Column: 41598_2022_Article_17774.nxml--Gene
Caption: test to determine the correlation in the relative expression of the COL1A1, VTN, ITGA5, IL-**4**  Correlation between relative gene expression of COL1A1, VTN, ITGA5, IL-4, TNF, ANGPT, VEGFA, and CTGF in the non-healing groupCOL1A1VTNITGA5IL4ANGPTTNFCTGFVEGFA

Paper: PMC9378616
